Paper: PMC11209725
Gene lists read by software from the paper's tables and supplementary files (Rummagene). Names were converted to human gene symbols, whatever the organism studied; row order is not kept.

Column: thnov14p3470s2.xlsx-Table_S3-Unnamed_2
Genes (1007): EIF4G2, NNT, ELOVL1, RPS23, HECTD1, RBM12B, EIF3E, CSTB, MARCHF6, DYSF, TPBG, TARS2, STX10, H2AC18, XRN2, EFHD2, KIF11, ZC3H7B, TRIP11, HEXA, VEZT, EIF3F, SPCS3, FIS1, OXSR1, RAP1GDS1, PRKACG, KLC1, CROCC, MTA1, SUMF2, MRPS12, BMP1, ZC3H18, RNPEP, ZPR1, NCCRP1, RCL1, MAT2B, DMXL1, SLCO2B1, RDX, GOSR2, CDS2, CKLF, RHOC, MRPL44, MLF2, KRT14, CD276, AKR1B1, ALDH1L2, TMX2, LMF2, CHMP1B, PTGS1, LAMC2, AIFM2, ERICH6B, DGUOK, OPA3, RAB3GAP2, PWP1, ATP5MG, MTA2, ENSA, RSPRY1, SURF4, PAFAH1B3, MKI67, RPUSD4, HMG20A, UQCR10, SLC25A1, KIF2C, ANLN, SP3, NCOA4, RBM3, BNIP1, MTHFD1, TJP2, YTHDC1, GATA2, DDX56, SFSWAP, CLK4, SLC12A7, GPR84, TXNIP, RBM6, TMEM223, SIL1, EXT2, SYNM, TOMM40, ITFG1, ZDHHC6, ATP6AP1, CALD1, RACK1, PEX19, XPO5, MYADM, HM13, DENND2B, BRIX1, NIBAN2, PRKCI, MRPL23, ATRN, TOMM7, CKMT1A, FAM177A1, BAG1, UNC93B1, TPD52L1, CSTF3, AHCY, WFS1, RALGPS2, ACTR1B, NGDN, TNS4, ASAH1, MARCKS, FDPS, TLCD1, SLC1A5, KDR, PIP4P1, EZR, MCUB, SRRM2, POLR1B, MRPS18C, SURF1, GRIN3A, MTCH1, CSE1L, FAM111B, VPS28, GAA, TMBIM6, ZNF185, PFDN6, NOC2L, SDCBP, ABHD17B, RPA1, PRXL2A, KIDINS220, YAF2, TBX3, GOLGA3, KDM5A, MRC2, ITGAV, MRPL51, FKBP14, MAGEB2, CHORDC1, TBP, STEAP4, GRN, TMEM106B, PTPRJ, GSN, GNL3L, FKBP10, IGFBP7, CETN2, ATOX1, TGM2, NSA2, ZNF706, LYRM2, KRT7, GPX8, PPAN, TUBGCP3, NFIA, MAP4, SPPL2A, DGKA, UBIAD1, CDV3, NID2, GNAS, SEPTIN9, SUN1, TRUB2, G6PD, FOXK2, RPL32, PAPSS2, MUC1, USP14, AKAP1, MICA, AKT1S1, LIMS1, GCLM, PGBD4, LEMD3, YRDC, TMED10, USP15, SH3BGRL3, KRT81, GPRC5A, SBNO1, IFT140, MED14, MTMR2, RAC2, UBAC2, CYFIP2, GALE, NRDC, DHX29, TFRC, DIMT1, DERL1, LUZP1, VEZF1, LAMB1, CDK5RAP1, USP9X, ACTR1A, KIAA2013, SYT10, FLAD1, CDK17, PI4KA, CRTAP, PXDN, CSNK1G2, UFC1, PYCR1, THOP1, CIB1, PEF1, RBM10, IK, AXL, HMGB2, HMGN3, RALGAPA2, POMK, GBA1, TNFAIP2, OGT, SH3KBP1, MBD1, EIF5, OMA1, DLG1, SULT1A2, TMEM167A, POP4, NSUN5, CENPVL2, NPTN, EGFR, H1-1, RSL24D1, TMED1, SLC25A46, YY1, PEX12, EDRF1, BAIAP2L1, UFD1, ASH2L, CDKL1, IPO7, ZNF346, MGAT1, POP7, UGDH, SLC25A32, MRPL11, MT-ND5, CD109, SHCBP1, DNAAF5, AGRN, TMEM87A, VKORC1L1, ANXA4, IP6K1, PLEKHG5, LCLAT1, RPF1, RPL7, ANKH, PLGRKT, RPL28, CDC42SE2, RCN2, CRYAB, THOC5, PAQR7, GANAB, TEX10, NXF1, CUL4B, KAT7, SELENBP1, MTFR1L, TM9SF3, C18orf32, H1-3, CTDSP1, SAP30, ERGIC1, HTATIP2, CDH2, TFIP11, DIDO1, ECI2, CCDC124, NDUFA3, WDR5, DDR2, TRIP13, TTC19, TMEM63B, B3GAT3, FAS, SDHD, ACTN4, MFSD12, PLAU, FGF2, TEK, HYPK, ARGLU1, POGLUT3, PRPF3, SETDB1, MED23, POLD2, MMUT, NRP1, MST1R, CD63, GPAT3, CCL5, TRIM16, M6PR, GOLPH3, RPS25, CCDC122, TAF5, SLC1A3, APOL2, RBFOX2, ALKBH5, MAP2K1, CANX, CD55, ROR2, ASNS, ABCC4, METTL15, HPS3, PLCH1, MGLL, SERPINE2, MDC1, TNC, PSMD9, CEBPB, SLC3A2, MYOF, CPSF4, ZFC3H1, EXOSC3, ITPR1, PAPSS1, AKR1C3, WDFY1, ASH1L, MTARC2, RMDN1, ANP32A, UTP3, UBL5, GSTP1, GPS1, THBS1, PDCD4, MTCH2, RNF185, ANXA3, NUP107, ZDHHC3, ZBTB7A, GFPT1, CD59, ITGB1, PAWR, FLNB, TOR3A, SETD1A, ASPH, MIMS1, CKB, PPM1L, DNAJC7, PSMB3, GATAD2A, LGALS3BP, SLC25A4, VKORC1, CNNM4, DHRS7, WDR89, RAB32, MYO1G, PURA, MEPCE, PARP1, SORD, ZMYND8, DCPS, SERBP1, NUP50, ZFPL1, FDX1, MAD2L2, ACOT9, ATF7, CCNB2, UCHL5, WIZ, GLT8D1, DHX16, POLR2L, TRIM14, ITGB6, PXN, CDC73, PTPN1, PES1, KRT17, ITGA1, RPS21, NT5E, NUP153, DHRS4, MAGT1, CEBPA, DRG2, CAPG, UBE2O, LIMA1, PSMC3, TELO2, ALPI, TNRC18, ACP2, ALDH2, RBBP4, CWC22, YIPF4, GSS, EHD1, PLD3, SKIC8, SLU7, WDR33, B4GAT1, RING1, MYO1D, TMED4, GNPNAT1, UBA2, RAF1, SYVN1, RER1, PCLAF, MYH10, ABCC3, CYC1, SREK1, UAP1, SDC2, SF3B5, PYCR3, PROCR, EFR3A, ACOT8, CLTA, TOPBP1, CMPK1, NKTR, AP1M1, PCBP3, ABHD14B, MAP4K4, LNPEP, DECR1, DLST, PPIE, BPNT2, PPIC, PLEKHA5, OSTF1, RAD50, KLHL18, PRSS1, SLC25A11, TFB2M, MAN1B1, HSPA1A, NOP9, PLCL2, ANKRD61, SEL1L, RPL7L1, CDC23, FOSL2, ASPM, MFN2, RHOF, CTSA, HSPB8, SERPINH1, CHD8, UTP20, IQGAP2, PCYOX1, UBE2N, SNX25, RPL18, NDUFS8, POMT1, C11orf98, TST, OSTM1, LYPD3, PYGB, EDEM3, CCDC136, CRELD2, ITGB5, SNRPF, HNRNPLL, STK4, CLTB, KIF14, H2AC6, KIF2A, LRRC8A, NHS, PHF10, COX17, IFI16, INTS5, PAFAH1B1, APMAP, CSDE1, ITPRIP, BRPF1, MYO6, ERMP1, UBXN6, KIF23, SLC29A1, PPP1R12A, TXNL1, GORASP1, RBM4, ACIN1, MCAM, UQCRQ, BMP6, METAP1, COL4A2, OGDH, STRN, ABCB10, YWHAG, HPS4, MET, ATP6V1G1, GTF2H4, SNRPN, NOP10, ITGAE, POLR2D, HLA-E, MACO1, MIEF1, SEC61G, MED24, ACAA2, PEDS1, PRKAB1, RDH14, ZNF888, UACA, SLC6A6, ATP11A, HMGCR, RTN1, TRAM1, ABCA12, APEX2, TXNDC12, THYN1, BIRC6, SPICE1, DDX10, LRP8, POFUT1, UNC45A, POLE3, PMS2, FOCAD, RPL35A, OAS3, MPI, LMAN2, RP2, ME3, FKBP9, NSF, MT-ATP8, NCSTN, PTP4A1, KCNN4, RMND1, KRT16, CBX5, RBM47, ARPC2, KNL1, DIRAS2, FCF1, PCCA, DBN1, TOE1, DNAJC8, IDI1, SRBD1, HUWE1, SRSF7, THOC7, MGAT2, CKAP4, AKAP8, DUT, CEBPZOS, PLBD2, PVR, RPL31, YIF1A, GSTO1, CLEC2B, SLC38A5, SDF2, NUDT19, NOTCH2, NQO1, SDAD1, CYP2S1, MTARC1, YIPF6, HSPA13, SLC35B2, FUCA2, OSBPL3, TXN, RAB8A, MTRR, CSTF1, DNAJC15, ZC3H11A, PRPSAP2, CDKN2A, ADGRE5, ATP13A1, ATP6V0D1, PDZD8, BLTP3A, BZW1, TMEM161A, PCDH7, RRP12, DTYMK, ITGA5, MSRB2, DNAJA4, SEMA3B, ZBTB7B, AURKB, APOD, UFM1, DYNC1H1, HIGD2A, CD44, VASN, PIEZO1, SPTA1, KNOP1, TOP2B, RPL26L1, MRPS5, FNDC3B, GDAP1, JPT1, OS9, SLC12A2, RPL27A, ADAM15, AURKA, LGALS1, POLR3E, IL27RA, SLC30A5, RHOG, SNRPG, ELOB, UFSP2, UQCRFS1, SLC27A2, PSMD8, RPL18A, ERH, PDLIM7, GCSH, RAI14, REPIN1, BOLA3, COQ3, SEC16A, CBX3, FERMT2, ALCAM, PEA15, COPS2, PIK3C2A, SLC30A7, TEAD1, CNPY3, RPS29, CLK1, PPID, AMIGO2, STXBP1, LAMP2, CANT1, DLG5, CTNNB1, HARS1, MED17, RBBP6, TMEM65, UNC13D, LETMD1, DOCK10, STEAP3, SHMT1, TUBG1, OVCA2, SLC26A2, DCTN4, SNCG, USP36, RPL38, SSBP1, PCDHGA12, LDLR, HMCES, STYXL2, CMAS, VARS2, MYDGF, EIF3I, VPS36, PLOD1, ABCC1, PPP1CA, ABCC2, PNO1, HSPG2, EXTL2, ARF5, PSMB2, SRFBP1, STX8, CRIM1, CLPTM1L, LMO7, CISD3, TSR3, RRM2, MYO1E, TOMM20, ANAPC7, HEBP1, MBOAT2, GDPD3, TMA7, GNB2, SH3GL1, EBNA1BP2, CDK5RAP3, SLC25A3, AP2M1, TFPI, ARHGEF10, MFAP1, NECTIN2, NAV2, ZNF800, TMED5, RPS6KA4, KRT85, SCD, HMGN1, MBD4, ARL2, PALS1, RTCA, RAB3D, DNAJA3, RPS27L, RAP2B, CISD2, UPF3B, OCIAD2, CHL1, ALDH6A1, TTN, TIMP2, PODXL, SAMHD1, CTPS1, IKBKG, ITGA2, XPR1, KCNG2, AGPAT1, OSER1, EIF2S1, APOBEC3C, ITGA3, HSDL1, MGRN1, C6orf89, ZNF512B, GRAMD1B, REPS1, HTRA1, SEMA3F, HK2, MRPL32, ME2, SLC2A1, PLOD3, ATP11C, ECE1, MAN2B1, P4HB, SYN3, POLG2, MRPL35, PIGS, EEF1A2, OSBPL6, FTH1, STX17, SELENOF, NPR3, MRPL53, TRPV5, DCAF8, ADNP, ACOT7, ATP6V0A2, COLGALT1, MRPS24, BLM, TMEM242, CTDSPL2, UXS1, CD151, TMED9, TIMM17B, LYPLAL1, SPATA20, TMEM33, RXYLT1, C15orf40, MRM3, RPL34, ARHGEF18, RNF213, PLAUR, GGCX, EPHA2, VAT1, SRSF6, LPCAT3, ALMS1, ABHD16A, PIGO, SLC38A2, EMC8, H3C1, PRSS23, GBX2, TSC22D2, CLIC3, ITGA6, CDA, NUCB2, ANGEL1, FAF2, MSLN, RTN3, ARPC1A, SPCS2, MAPK1, P3H1, UQCRH, PAPOLG, GLIPR1, ANXA5, MRPL38, CD9, SACK1H, CRELD1, ZYX, CIAO2A, HDAC3, BABAM2, VLDLR, RRAS2, ERCC3, MRPL14, TOP1, NHERF1, ZBTB10, ATL2, S100A4, RPL8, JAK1, TMEM9, ELMOD2, WLS, CENPF, LARS1, RAB23, PEG10, HELLS, WDHD1, EPHX1, TACC1, MYORG, KRT9, TRIM23, PPP1R18, IMP4, VPS25, FASTKD5, TMED2, ALDH1L1, SELENOI, PHAX, DRC4, MRPS34, MSN, SFXN1, ZNF385A, GNL2, CBX1, DNAJC5, DYRK4, EDC3, SMAD3, UBR5, ZNF148, LRRC1, CHST14, SLC7A11, BBX, TAF9, TXNDC5, PCK2, FBXW11, USP22, AKR1C2, TIMM10B, SKP2, PHRF1, RBM19, CLPTM1, DMAC2, ENG, BACC1, UBE2L3

Column: thnov14p3470s2.xlsx-Table_S4-Supplementary_Table_S4_List_of_primer_sequences_for_qPCR_and_CHIP_experiments
Genes (32): ELOVL3, ACSS2, FASN, ABCC4, ABCC3, ELOVL1, DGAT2, GPAM, DGAT1, ELOVL6, LPIN2, LPIN3, GPD2, ACLY, CDS2, AGPAT2, ELOVL4, AGPAT4, ELOVL5, CDS1, AGPAT1, GPAT2, ACACB, ELOVL7, GPAT3, GPD1, LPIN1, AGPAT3, GPAT4, ELOVL2, ACACA, AGPAT5
